Paper: PMC10805749
Gene lists read by software from the paper's tables and supplementary files (Rummagene). Names were converted to human gene symbols, whatever the organism studied; row order is not kept.

Column: 10068_2023_1380_MOESM1_ESM.docx-1-Gene
Genes (6): GAPDH, HMOX1, IL6, MMP3, MMP9, PTGS2
